Gene lists read by software from the paper's tables and supplementary files (Rummagene). Names were converted to human gene symbols, whatever the organism studied; row order is not kept.

Genes (98): CD38 FERMT1 LAMP3 CD19 A2ML1 ZNF831 ELF5 MMP7 EPHB6 ADAMDEC1 CTLA4 RASAL1 CXCL9 SPOCK2 POU2AF1 CD3G IL12RB2 FCRL5 SLAMF6 EOMES RARRES1 SPIB CD7 ROPN1B KLK6 CCL5 TRIM29 TRAT1 UBASH3A IDO1 PSAT1 TNFRSF17 S100B PYHIN1 BBOX1 STAC PRF1 CCL18 ROPN1 ZAP70 CD247 PROM1 HLA-DOB PKP1 HAPLN3 SIRPG IGF2BP2 LTB CHODL VGLL1 MS4A1 CD79B PLAC8 ICOS IL2RG CCL19 BCL11A SFRP1 PPP1R14C CLEC10A UBD CD27 CD96 PRKCQ IRF4 TIGIT IL2RA SIT1 UGT8 GZMB GZMK CD79A SLC34A2 GBP5 FCRL3 CCL13 ACAP1 CD3E SH2D1A ART3 NKG7 CHI3L1 AIM2 SOX10 IL22RA2 TCL1A CD3D MARCO PLA2G2D ITK BTLA LY9 LCK BCL11B FOXC1 FCRLA SLAMF1 GABRP
Column: 12967_2025_6662_MOESM1_ESM.docx-0-MOFA

Genes (84): ADAM20 LMO1 NBPF6 BCO2 RPS27 PTGDR2 OR13A1 FOXA3 PDZRN4 LGALS4 GPHRB HACD4 H2BC18 TEX38 CHRNE GAD1 TAL2 FOXL2NB ARHGAP36 KRT13 PROZ GCNT7 RASL12 RAMP3 TPSD1 IFNB1 PRR16 SFTPB GTF2I C17orf67 ACY3 PIWIL2 MICA SLC14A2 OR10AD1 FOXL2 CITED1 ALDH3A1 WNT3A SCGB1D2 ANO3 PGAM4 C9orf153 GRIK5 TUBA3C CST1 PPP1R12B PGCKA1 RTL9 KLHDC7A CASP7 C1orf116 TRIM72 ARSJ SMYD1 SYT1 FGF18 WFDC10B ABCB11 FBXO3 ASCL4 GRK4 CHAD BSND CRYBA4 CXCL13 SLC35G6 ZFP57 ZSCAN10 LDAH FBXL22 HOXD8 RLN1 NAT2 PEG10 PP2D1 RPGRIP1 NBPF15 ARPP21 TAFA1 PPIAL4C DCAF4L1 GCM1 ADAM29
Column: 12967_2025_6662_MOESM1_ESM.docx-0-MoGCN

Paper: PMC12210783
